Gene lists read by software from the paper's tables and supplementary files (Rummagene). Names were converted to human gene symbols, whatever the organism studied; row order is not kept.

Genes (34): ACP3, ADH7, ANGPT2, BCAT1, CDH17, CEL, CELA3A, COL10A1, CXCL13, CYP1A1, DHRS2, DSG3, EFHD1, ENPEP, EREG, GC, GPA33, IRF4, IRX5, KLK3, KRT13, LGALS1, MEIS1, NKX2-1, NOX1, NPC2, P4HB, PRMT1, PTPRZ1, SCGB2A2, SERPINC1, SLC12A2, VCAM1, WT1
Column: 12859_2016_Article_893.nxml--Symbol
Caption: which 34 genes are reported related to be tumor related in PubMed (see Table **15**)  The 34 tumor related genes selected by RS on original training group of Cancers datasetCYP1A1PTPRZ1WT1ANGPT2LGALS1ACPPGCPRMT1NOX1ADH7DSG3NKX2-1EFHD1EREGDHRS2ENPEPSCGB2A2KRT13SERPINC1SLC12A2IRF4GPA33BCAT1COL10A1CELNPC2CDH17MEIS1KLK3CXCL13ELA3AIRX5VCAM1P4HB

Paper: PMC4721022
